Paper: PMC3342453
Gene lists read by software from the paper's tables and supplementary files (Rummagene). Names were converted to human gene symbols, whatever the organism studied; row order is not kept.

Column: v1.xml-Table_1-Gene
Genes (5): MEIS1, MEIS3, PKNOX1, PBX3, PBX4
